Paper: PMC8599738
Source: Rummagene, which extracts columns of genes from supplementary tables. Genes are given as human symbols even where the study used another organism, and not in the table's order.

Column: 41467_2021_26950_MOESM11_ESM.xlsx--Unnamed_1
Caption: we assigned enhancers to their nearest expressed gene at the PP2 stage (Supplementary Data **8**)  Dataset 8
Genes (414): PARVA, UTRN, TACR1, MRPS28, AZI2, CGA, MGST3, SARAF, ZSCAN2, QDPR, ABCA5, PDX1, SERINC2, MYO18A, CTDSPL, TPCN2, TM2D1, DPY19L3, DLG3, STAT4, LAMA1, YTHDC1, TPD52, ALDH1A1, TNKS, TRIO, SLC5A9, ZNF507, SPATS2L, LRIG3, SPEF2, ZNF281, MLLT3, RNF157, ZNF608, ALDH1B1, GHITM, CADM1, TLE1, POU2AF3, FNDC3B, DEPDC1B, KLHL35, HSPA4, RAPGEF4, TMEM17, SOBP, NCAPH, AGBL3, ZUP1, CPM, FAM107B, DHCR7, RALB, PTPRN2, TXNL1, SLC15A4, SPP1, DUS2, ATP11A, ATP6V1H, SRGAP1, GDAP2, DENND2B, KIAA1671, FARP1, ST14, SLC25A17, PSRC1, PLXNC1, PARN, MOB3B, PABPC1, DUSP9, UTP18, CD83, CENPQ, ITGB1, BLMH, NAPG, ME3, PAPSS2, ATF7IP2, DCAF4, CFAP298, SERPINI2, LTV1, PLXNA1, CCDC12, EIF2S3B, SUSD6, HUS1, ZFP64, DZIP1L, PHACTR2, FOXA2, GLIS3, SUCLA2, NKX6-3, GALR1, TBC1D4, MINAR1, APP, FZD8, ECE1, DAPK1, SIPA1L3, GSTP1, KCTD16, TMEM184A, TNFRSF21, INPP1, SPTBN1, ARMC2, MAML3, POLR2M, CCND1, NIBAN1, LZTS1, NOL4, KCNK3, ATP11B, HSPB8, LRP5, GCNT3, NECAB1, EHF, MYLK, PIP4K2A, CTNND2, BMF, SMC3, MTHFSD, CEP43, RELL1, LPP, B3GAT1, SHB, JUN, CYB5A, RDM1, HMCN1, PLEKHG1, MAGI1, RPS24, NAA35, BCL2L1, LRIG1, HELZ, GPT2, TIAL1, RTN2, SULT1C2, IER3, SDSL, TJP2, ANGEL1, DIAPH3, WEE1, KLHL29, FRMD8, ST8SIA3, OSR1, LRRC1, VAPA, ROBO2, CBFA2T3, DAD1, CLHC1, PRMT2IP, CBLN2, MAP3K7, TTC7B, ERCC6L2, TANK, HLA-A, GYG2, USP53, B4GALT5, SKIL, ABCD3, GTF3A, MED7, WASF3, ADAM10, INHBA, RTL1, RALGAPA2, SQOR, INS, NDUFV2, MVB12A, ABLIM2, CNOT12, PTPN14, MARCHF3, TBC1D9, PPP1R14A, SORL1, CCDC86, NDFIP2, PAPPA2, ARRDC3, BTBD3, FRMD6, ANK3, FGFR2, DUSP3, CFAP20DC, SLITRK2, CDKN2AIP, DCBLD1, RERE, AAGAB, INO80D, KLF6, TUBGCP3, FRAT1, TBC1D23, LINGO1, RB1CC1, SERPINA5, BCAT1, ELP3, RAB43, KLHL25, RAB4A, LMX1B, SERPINA3, CAPN12, SLC1A1, SHQ1, SVIL, PTPN1, KCNJ3, PRDM16, ZNF536, RFC3, FLRT3, FANCC, ENC1, TUBD1, AFG2B, NID1, CCDC174, EPM2A, GTF3C3, CCDC25, MRPL44, MAP3K8, PLEKHA1, IGF1R, DPP6, EFCAB14, FBLN5, LMCD1, FREM2, NCOR2, RREB1, ZNF703, SMARCA1, PINX1, SEC63, MVB12B, DCX, INSIG2, PROX1, RINT1, TM4SF1, TMSB4X, CHST8, ZFP42, GAREM1, PARD6B, HNMT, LYSMD2, THBD, GPD1L, PIK3AP1, LYPD6B, PTPRT, EPCAM, LRP6, STMN1, MATCAP2, CHN2, USP12, ANAPC13, ATRNL1, SH3BP4, MTMR7, PDE5A, RBPJ, DMXL1, SLC25A18, SLC25A26, IQGAP1, CLDN1, RAB11FIP5, CHD6, ERRFI1, RHOJ, EXOC7, SEC23A, CPNE3, SELENOI, CHST9, LAMB3, BNC2, HPS3, PPP1R3C, RFLNA, INSR, HMGA2, CPA1, PLEKHM3, METTL24, ALDH18A1, VEZF1, SAMD13, RUNX1T1, PLCB1, AOPEP, PTGFRN, MEIS2, GTF2E2, RAD23B, MAPKAP1, LRRFIP1, H3-5, FOXO3, TANC1, UNC5C, TCN1, SHROOM3, DAAM2, IGFBP2, FBXO15, JAK1, ASXL1, OTULINL, SCGN, HNF1B, TMED10, CITED4, SLC75A1, BTG1, GRK4, TNS1, RND3, PRELID3B, PTTG1, AREL1, ATP1B1, TMEM72, ASAP2, DACH1, DRICH1, MMRN1, UFL1, C5orf15, JAG1, MYLIP, PDK4, RRBP1, PTH2R, PERP, PNMA2, SOX4, IL6R, FERMT1, ARHGEF1, HUNK, HDGFL3, GMCL1, ENPP4, LEMD3, STXBP5L, MICU1, PABIR2, KIRREL2, NAPEPLD, NENF, QSOX1, PDE9A, ADAM12, DLG5, PTF1A, ELMO1, ABTB2, DUSP10, BAMBI, WNK2, GATA6, KCTD18, RAI14, DCC, ATP8B1, IFT70A, NRP1, SYNE1, RDH14, CDH6, KLF5, DENND4C, CLU, ETV4, QTGAL, SAE1, ALG14, PRIMA1, FGGY, RHOH, C17orf75

Column: 41467_2021_26950_MOESM41_ESM.xlsx-Figure_1-Figure_1b_qRT-PCR_at_PP2_stage
Genes (7): PTF1A, SOX9, PROX1, PDX1, FOXA2, NKX6-1, FOXA1

Column: 41467_2021_26950_MOESM41_ESM.xlsx-Supp_Figure_5-Supplementary_Figure_5c_RNA-seq_during_pancreas_induction
Genes (6): PDX1, ONECUT1, MEIS1, RFX6, HNF1B, SOX9

Column: 41467_2021_26950_MOESM12_ESM.xlsx--Unnamed_1
Caption: we assigned enhancers to their nearest expressed gene at the PP2 stage (Supplementary Data 8,**9**)  Dataset 9
Genes (943): SLIT3, TNFRSF21, MAML3, HYDIN, DDX18, SMAD3, NBAS, G3BP1, RMDN3, MISO1, EXTL3, ELAPOR2, MYO18A, EHHADH, DCC, FBXO15, ADGRG1, SCOC, MRPL15, ZMAT3, ATL2, CUX2, TANC1, SF3B1, IFT70A, CMTR2, MAMLD1, ASXL1, KIF18A, GPATCH2, B3GLCT, FAM222A, GYG2, MYNN, SOWAHB, CCDC80, ZC3H18, SALL4, SFXN5, FRMD4A, PLD1, CLN8, CHRM1, MOB1B, INF2, NMNAT1, CSE1L, AFAP1, GSTM3, CAPN2, PLEKHA7, AGTPBP1, PLEKHM3, ELOVL5, NRP2, PAPPA2, GUCY1A2, CRB2, LRMDA, MBOAT2, MFSD6L, HABP4, CCDC12, PIK3R1, ARFGEF3, SLC4A3, RAB40B, FBXO25, TMC6, HIVEP2, TERF2IP, BNC2, HMGB2, LDAH, ZNF521, UNC13B, DAD1, USP12, ABHD11, ZNF32, PKNOX2, SMOC1, KRTDAP, MED7, MACIR, BAMBI, SIN3A, SLC4A7, BCAT1, MTUS1, RASSF10, SLC39A11, PFKFB3, XPR1, RMDN2, MAGI1, SPEF2, PRDM16, KCNJ16, DACT2, TENM4, FAM168B, SUSD1, CUL4B, MNX1, FRMD6, FBXO42, PTGFRN, AMIGO2, ENOX1, EXOSC7, FSAF1, TDRD7, MAML1, HEBP2, ITSN1, RNF144A, THAP1, MPRIP, TMEM18, ASB13, MTCL1, RNF145, MYLK, PROSER2, COBL, NR5A2, BBOF1, LSM5, SESTD1, AOPEP, FGF9, DIP2B, COMTD1, SREK1, WEE1, SETBP1, PTPRU, ZNF251, YTHDC2, FAM110B, KHDRBS3, ZSWIM6, CAPN3, NXPH2, MINPP1, EHF, TRAK1, FAM20A, EPAS1, AIG1, SERPINB1, PPM1H, SASH1, SH2D3C, MKKS, TSHZ3, MCOLN3, AREL1, SUCLG2, KIF6, ANKS1A, ASAP1, AUH, CLMN, BCAT2, ZFP36L1, HPS3, BOD1, EIF3M, AGPAT4, ALDH1B1, TMCC3, CARD11, RFC2, DCBLD2, BICDL1, MCCC2, ECT2, PRKD1, BAG3, CDKN3, MAPK1IP1L, SIPA1L2, IPO8, RAD21, AMY2B, SLC12A9, PTAR1, GOT2, SRSF6, MGAT4A, FTO, SAMD13, EEIG1, CPS1, CTBP2, MBNL2, HOOK1, ABCC4, PTPRN2, PDSS2, MRPL46, ERCC5, CDC6, MYC, EIF2S3B, GC, MAT2B, PHACTR2, PTPN14, PPP4R2, MICU1, SLC5A9, CREB3L1, RAI14, COA8, DSCAM, ETNK1, BAK1, GCH1, SCAND1, COG3, AGA, LRP6, P4HA2, ARNT2, PLS3, CASZ1, LEMD3, ELMO1, KCNH7, PDE5A, ERC1, PLSCR1, ARHGAP32, DEK, TBC1D1, NOTCH2, BLOC1S6, ICE1, GRK4, PKDCC, GPATCH2L, NKX6-3, TMX3, TMEM245, VGLL3, MECOM, KCND3, ATP2B4, LZIC, KAZN, DAPK1, GSE1, NT5C3A, ADAMTSL1, SORBS2, GALNT2, POC1B-GALNT4, PNRC2, GTPBP4, COG6, KCTD16, MOK, HABP2, RNASEH2B, PLEKHG6, COPZ2, PCSK1, SVIL, EFNA5, ATP2B1, NT5E, VEPH1, SULF1, LMCD1, SMIM19, SCUBE3, PABPC1, DMAC1, CCDC30, ARHGEF16, EFCAB14, MAP4, GSAP, CHLSN, ADCK1, ETV3, CBFA2T3, BEGAIN, SYT4, LRRC42, CCSER2, RFT1, ATP13A4, HES1, MAML2, LDOC1, XXYLT1, GOPC, RND3, TLCD4, NHSL1, CRAMP1, SMC3, CYP4V2, IRF8, FOSL2, SPON1, TMBIM1, PDK4, PPIF, TTLL1, MGST2, RMND5A, EPC1, AMOTL1, A1CF, PDX1, CEMIP, GPBP1, RGS9, ETV6, ALAD, PREPL, UBE2H, ST3GAL1, LRATD1, COX16, ADAM10, LDLR, SIK1, ETS1, ZNRF1, TENT5C, GAREM1, LPAR3, FAM91A1, C1D, ROBO1, ARIH2, CNOT2, SV2B, USP38, HS6ST1, SYNE1, NDUFV2, PDE9A, PAK5, PSMB2, PLEKHG3, CHD6, ARX, SCHIP1, RBPMS, HSP90B1, TMEM184B, RAB31, CDH4, TTC28, FGF12, MRPS28, OGDH, ADGRV1, CLHC1, PHLDA1, CD83, QSOX2, HIBADH, DACH1, LIN7C, NAB1, MITF, GP2, BMP2, THADA, FZD7, FGFR2, PPARGC1A, GALM, HNRNPA1L3, ST3GAL6, ZNF281, TCEAL9, RPF1, ANAPC15, NDUFS6, GBE1, CTNNA2, MAN1A1, FILIP1L, SLC43A1, DUSP3, CHRDL1, STK38L, INA, ONECUT2, ELF4, SACK1B, TMEM53, TIRAP, ANO6, TBCC, CYP2S1, GTF2E2, STXBP5, ADAMTS16, ADIPOR2, ASCC1, PRUNE2, PLEKHG1, PHF2, NR2F6, SH3TC1, TSPAN8, SLC25A36, CDH10, HS1BP3, SCGN, RBM19, LRRC58, UXS1, MINDY4, TTC39C, HUNK, DGLUCY, SLC38A3, CAPSL, HNMT, CACNG4, TTLL11, MRPS33, SUCLG1, ANGEL1, SH3BGRL2, CAMK1D, RAD23B, DHCR24, CHST11, CCND1, VSIG1, RAP1GAP, ST8SIA2, METRN, LACTB2, ADAM12, USP46, PDIA6, A4GNT, NUDT12, CTNND1, POLR1F, NUF2, PARD3B, GOLM1, NOPCHAP1, FRZB, USP11, CDH11, TBC1D4, ECI2, ADAMTS9, ZFP64, SH2D4A, HTATIP2, CREB3L2, DTNA, MCU, ATP1A1, ASAP2, CCDC169, CALCOCO1, CELF3, KRT7, ZNF704, B4GALT4, SLC25A37, IQCE, FBXL4, MYO10, PDGFD, ELL2, PKP4, SLC35D2, SNX7, NIFK, SGSM3, ARRDC3, DUSP5, UBE2V2, DTX3L, SCFD2, TEAD1, NCAM1, REEP3, GTF3A, SPTLC3, GAL, TM4SF1, TMA16, PANX1, GLS, PARD3, EEF2K, SMIM14, PPARA, FLNB, BACE2, SH3PXD2B, PAXBP1, FAT1, BTRC, CCDC68, NCAPG2, PRLR, SGCD, ADRA2C, GPX8, TGFBR3, SARAF, CCDC91, NABP1, NFKBIZ, DZIP1L, ZNF703, EGLN3, PCCA, TRIM69, SPATS2L, RFC3, TGDS, SFT2D1, JCAD, C1QL1, RPP40, EEA1, STT3B, GPAM, CCKAR, IL17RD, PROX1, DLGAP3, TUBD1, CNGA3, TMEM9, COG2, GPD1L, TNFAIP3, NFRKB, APIP, AFF3, PPP4R3A, MACF1, MTFP1, GRK3, IGSF9, NPHP4, PLK2, PRELID3B, PRKCI, SRBD1, CETN3, TYW1B, RNF7, COMMD9, PPP2R1B, ATM, CSGALNACT1, RPS10-NUDT3, CFAP184, KCNH3, TTPAL, BORCS5, SMG6, SPATA13, RNF180, SLC17A5, PARP11, GRM8, SPDL1, AGFG2, TNP1, LMX1B, MAST4, TOB1, FAM107B, MTRES1, BUB3, CTNND2, IRAK1BP1, GNG2, MED27, ZNF608, AATF, SORCS1, ANXA4, BCL11A, PARD6B, ST8SIA3, INSM1, RPL26L1, ANTXR2, FRMD5, NANOS3, RNF19A, PIMREG, ACO1, RAPGEF2, GATA6, FAM162A, STON2, LRRN2, DDX47, SOX9, SLC1A1, GALNT4, INTS14, BLTP3B, HACD2, ROBO2, TM4SF4, HBS1L, VMP1, TSHZ2, SEC24A, NIPSNAP3A, FAM47E, CREBBP, SIRPA, RYK, DEPP1, BIRC3, ELP3, ACTR3, RAD51B, LIFR, VILL, PRSS23, CEP170, MARF1, SUDS3, AKTIP, SMPDL3A, KCNJ6, HOXA2, TAGLN2, PAPSS1, NRG3, RBM47, CC2D2A, NCALD, HMGCS2, SLC20A2, GSTP1, LRRC4, CA8, MYO5C, HERC2, PF4, RFK, USP1, S100P, SULF2, LIF, ENPP4, PABIR2, RACGAP1, SHISA2, AS3MT, CACNA1D, CDH6, RAD51D, CTSB, SRSF10, FHIT, CSNK1G1, ASCC3, TMEM74B, ZBTB20, SERPINB6, PLCL1, MARCKS, CNR1, AMBP, RGMA, SLC25A26, MMUT, SMAD6, MB21D2, BMPR1B, SRRM4, IGF1R, RYBP, CDH18, FRAS1, SYNJ2, RFTN1, PJA2, DLL4, DIO3, TCERG1, SLC36A4, PPP1CB, LRRC1, TRNP1, SOX5, ZNF429, DUSP9, SLCO3A1, HUS1, FLRT2, SDK2, BRD3OS, PAXIP1, ARL4C, MRPS27, KCNIP4, SYNE2, FARP1, CHSY1, B3GNT7, DUSP12, ETV1, SCAND3, ABHD13, CDCP1, LURAP1L, SLC25A13, ABHD12, KIF3B, ATP1B1, NEUROG3, DHCR7, LYPLAL1, ZNF774, LIPG, NEBL, KIFAP3, IFNE, METTL22, MAGT1, ANKS1B, DSG2, NKX6-1, GRK5, TAB3, SLC19A3, GCNT4, IL17RB, MINAR1, SDSL, PLEKHA6, ZZEF1, ABRAXAS1, SEMA6A, ANKRD40, ERCC4, SLC44A3, DCAF4, UBE2QL1, RNF152, ADAMTS18, PLIN2, PLEKHB1, GALC, FREM1, BTBD3, KCTD18, ATXN1, PCDH7, ALKAL2, NUDCD3, QRSL1, DZIP1, AAGAB, CCDC50, PRR15, SPATC1L, GAS2L3, PRPS1, NOXA1, DUSP10, COPS5, ACER3, UBASH3B, FAM135B, PDZRN3, SNRK, ABLIM2, PGCKA1, AKAP7, ATP8B3, NOSIP, ST18, STK17A, MAP4K4, AGBL3, METTL15, METTL24, MRPS23, TXNL1, PTF1A, POLR3B, TSLIG3A, COPS8, PPM1A, VAPA, CXCL1, ARHGAP21, CEACAM6, LPIN1, CPD, ETS2, SIRT4, ZNF77, SLX4IP, C14orf132, RCAN3, LRIG3, ZNF507, SIL1, WNK2, ARHGEF3, RASGEF1B, PCMTD2, RPL14, DUSP23, ACVR2A, TMEM51, UNC5C, EXOC6B, GMCL1, RAB19, PITPNC1, PWP1, LPXN, PTGR1, TRIO, DHX15, ZNF445, CMC1, ATP11B, KCNK3, KCTD21, TCIM, TSHZ1, PRICKLE1, CD59, MRPS18A, MPHOSPH6, RERE, FDFT1, MBNL1, IGSF9B, MN1, THSD7A, HEXB, DNAI7, KLF3, UBL3, ATP10D, CUL3, MAF, E2F7, PRMT2IP, CHD7, KIAA1217, ZNF706, ANKRD46, ZNF282, MIX23, PCMTD1, C1orf174, LONP2, P2RX4, PFDN1, SNCA, FHAD1, LMAN2, ME2, MYO9B, HACE1, CAMK2N1, XPC, SHB, MED11, PMP22, C8orf34, BUD13, ARMC2, UTP15, DLD, ARHGAP27, RFC5, CDH2, PDP1, PMVK, JARID2, TSN, GPRIN3, SKAP1, ALDH18A1, ADCY9, ARK2C, NOL11, ALDH7A1, CDKAL1, RNF111, EXOC2, SKIL, WDR72, MMADHC, PIGC, JAG1, UQCRFS1, LY6H, SYNGR1, TMOD1, GRHL2, PANK1, HELQ, DCAKD, ITGB1, ADARB2, KLHL25, ST8SIA1, C12orf76, PTPRT, IFNLR1, CPM, RUSC2, GRAMD2B, FBXL13, TBXAS1, MARCHF8, ERGIC1, UPP1, CADM1, NRP1, NAA20, TNC, FAM161A
